Paper: PMC8497269
Source: Rummagene, which extracts columns of genes from supplementary tables. Genes are given as human symbols even where the study used another organism, and not in the table's order.

Column: 41388_2021_1987_MOESM3_ESM.xlsx-Sheet1-Unnamed_0
Caption: tissues by RT-qPCR (Fig. 1b). Primer sequences for qPCR analysis were listed in Table **S1**  table S1
Genes (10): ALKBH5, FTO, IGF2BP1, IGF2BP2, IGF2BP3, METTL14, METTL3, WTAP, YTHDF1, YTHDF2
